Source: Rummagene, which extracts columns of genes from supplementary tables. Genes are given as human symbols even where the study used another organism, and not in the table's order.

Genes (10): HGF, CCN2, PECAM1, THBS1, MMP2, CXCL8, CSF3, CXCL10, ANGPT2, PF4
Column: 13287_2025_Article_4277.nxml-Table_1-Gene

Genes (80): TYMP, CHGA, KIT, LYVE1, TNF, PDGFRA, TNFSF15, IFNB1, PF4, PECAM1, MDK, TGFB1, ITGB3, THBS2, FST, FN1, S1PR1, TNMD, PTN, SEMA3F, CXCL10, ANGPTL2, NRP1, ANGPT2, PDGFB, F2, COL18A1, ADAMTS1, VEGFB, CSF3, ADGRB1, ENPP2, SERPINB5, CDH5, FBLN5, VEGFA, FGF1, FLT1, HGF, CCN2, TGFA, ANGPTL4, CD44, EDIL3, ITGA4, NRP2, AMOT, IL12A, FLT4, COL4A3, FOXC2, LEP, PROK1, ITGAV, COL4A2, GRN, CXCL12, TIMP2, PDGFRB, CXCL2, FGF2, VEGFD, VASH1, ANGPTL1, CEACAM1, CXCL8, VEGFC, ANGPT1, MMP2, COL15A1, SERPINC1, PRL, COL4A1, THBS1, EPHB2, HSPG2, PROX1, TIMP3, KDR, TIE1
Column: 13287_2025_4277_MOESM1_ESM.docx-0-Gene_Symbol

Genes (94): KIT, NRP1, EPHB2, ANGPTL3, HSPG2, MMP2, ADGRB1, TNFSF15, FGA, THBS2, COL4A2, HPRT1, ANGPTL4, PROX1, LYVE1, PECAM1, TGFB1, FGF2, GAPDH, KDR, IL12A, COL18A1, COL4A3, ADAMTS1, VEGFB, CCN2, CHGA, PTN, EDIL3, CXCL8, TIE1, HEY1, VEGFD, ANGPT2, ENPP2, CXCL2, S1PR1, TGFA, VEGFC, CNMD, PDGFRB, IFNB1, ANGPTL2, COL4A1, TYMP, PF4, CD44, CXCL10, TNMD, SERPINC1, ITGB3, PLG, F2, FLT4, ITGA4, FGF1, TIMP3, SEMA3F, CSF3, LEP, ANGPT1, FN1, TNNI1, MDK, PDGFRA, FBLN5, IFNG, TEK, FLT1, GUSB, CXCL12, PRL, THBS1, ANGPTL1, COL15A1, SERPINF1, TNF, GRN, ANGPT4, AMOT, ITGAV, NRP2, PROK1, VASH1, FST, CEACAM1, PDGFB, SERPINB5, FGF4, FOXC2, TIMP2, VEGFA, HGF, CDH5
Column: 13287_2025_4277_MOESM3_ESM.xls-Results_2D-Unnamed_2; 13287_2025_4277_MOESM3_ESM.xls-Results_3D-Unnamed_2

Paper: PMC11951674
